Paper: PMC6803661
Source: Rummagene, which extracts columns of genes from supplementary tables. Genes are given as human symbols even where the study used another organism, and not in the table's order.

Column: 41467_2019_12703_MOESM12_ESM.xlsx-Data_S11-Unnamed_7
Caption: standard 5 × 10−8 p value threshold with either STD or CMS (Supplementary Data **11**)  Supplementary Data 11
Genes (8): FADS1 FADS2 LGMN LIPC MYRF PDZRN4 TMEM258 TNIK

Column: 41467_2019_12703_MOESM4_ESM.xlsx-Data_S3-Unnamed_6
Caption: lipoprotein (LDL) and 28 high-density lipoprotein (HDL)), 9 amino acids, 16 fatty acids, and **3**  Supplementary Data 3
Genes (63): ALDH1L1 APOA1 APOA5 APOB APOC1 APOE CCDC38 CELF1 CELSR2 CETP CHIC2 CPS1 CPT1A DHX38 DOCK7 FADS1 FADS2 FADS3 GALNT2 GC GCKR GLS2 HNF1A HPR IL33 ITGAM KDM4C LDLR LIPC LIPG LPL MARCHF3 MICB MLXIPL MTCH2 MTNR1B MYO1E MYRF NECTIN2 PAH PBX4 PCDH15 PCIF1 PCSK9 PF4 PHLPP2 PKD1L2 PKD2L1 PLTP PMFBP1 PPM1K PRKCSH PROK2 PSRC1 PTPMT1 REV3L TMEM258 TOMM40 TRIB1 USP1 UTP3 YKT6 ZFHX3

Column: 41467_2019_Article_12703.nxml--Gene
Caption: We first performed GWAS of the **1**  New gene–metabolite associationsPCSK9DOCK7CELSR2PSRC1GALNT2APOBGCKRPROK2CHIC2UTP3MARCH3MIR4634MICBMIR3925LPLTRIB1PCDH15PKD2L1CELF1PTPMT1MTCH2MYRFTMEM258FADS1FADS2FADS3CPT1AAPOA5HNF1ALINC02296LOC283665LIPCMYO1EITGAMCETPDHX38PMFBP1C16orf47LDLRPRKCSHAPOEAPOC1NECTIN2TOMM40PLTP
Genes (41): APOA5 APOB APOC1 APOE CELF1 CELSR2 CETP CHIC2 CPT1A DHX38 DOCK7 FADS1 FADS2 FADS3 GALNT2 GCKR HNF1A ITGAM LDLR LIPC LPL MARCHF3 MICB MTCH2 MYO1E MYRF NECTIN2 PCDH15 PCSK9 PKD2L1 PLTP PMFBP1 PRKCSH PROK2 PSRC1 PTPMT1 TMEM258 TOMM40 TRIB1 UTP3 ZFHX3

Column: 41467_2019_12703_MOESM7_ESM.xlsx-Data_S6-Unnamed_1
Caption: metabolite (N = 70, see next paragraph) with previous GWAS on coronary heart disease (CHD)1**6**  Supplementary Data 6
Genes (61): ALDH1L1 APOA1 APOA5 APOB APOC1 APOE CCDC38 CELF1 CELSR2 CETP CPS1 DHX38 DOCK7 FADS1 FADS2 FADS3 GALNT2 GC GCKR GLS2 HNF1A HPR IL33 ITGAM KDM4C LDLR LIPC LIPG LPL MARCHF3 MICB MLXIPL MTCH2 MTNR1B MYO1E MYRF NECTIN2 PAH PBX4 PCDH15 PCIF1 PCSK9 PF4 PHLPP2 PKD1L2 PKD2L1 PLTP PMFBP1 PPM1K PRKCSH PROK2 PSRC1 PTPMT1 REV3L TMEM258 TOMM40 TRIB1 USP1 UTP3 YKT6 ZFHX3

Column: 41467_2019_12703_MOESM13_ESM.xlsx-Data_S12-Unnamed_7
Caption: using the difference between follow-up and baseline data divided by age difference as outcome (\documentclass[**12**)  Supplementary Data 12
Genes (6): FADS1 FADS2 LGMN LIPC PDZRN4 TNIK

Column: 41467_2019_12703_MOESM9_ESM.xlsx-Data_S8-Unnamed_6
Caption: region after performing additional genotype imputation in that region (Supplementary Methods and Supplementary Data **8**)  Supplementary Data 8
Genes (10): ADAM10 ALDH1A2 AQP9 CCNB2 GCOM1 LIPC MINDY2 MYO1E RNF111 SLTM

Column: 41467_2019_12703_MOESM6_ESM.xlsx-Data_S5-Unnamed_6
Caption: last two columns, most significant SNP for each phenotypes are listed in Supplementary Data **5**  Supplementary Data 5
Genes (40): APOA5 APOB APOC1 APOE CELF1 CELSR2 CETP CHIC2 CPT1A DHX38 DOCK7 FADS1 FADS2 FADS3 GALNT2 GCKR HNF1A ITGAM LDLR LIPC LPL MARCHF3 MICB MTCH2 MYO1E MYRF NECTIN2 PCDH15 PCSK9 PKD2L1 PLTP PMFBP1 PROK2 PSRC1 PTPMT1 TMEM258 TOMM40 TRIB1 UTP3 ZFHX3

Column: 41467_2019_12703_MOESM11_ESM.xlsx-Data_S10-Unnamed_7
Caption: interaction test passed a Bonferroni correction for multiple testing (i.e., p < 8.5 × **10**)  Supplementary Data 10
Genes (59): APOA5 APOB APOC1 APOE CCDC38 CELF1 CELSR2 CETP CPS1 DHX38 DOCK7 FADS1 FADS2 FADS3 GALNT2 GC GCKR GLS2 HNF1A HPR IL33 ITGAM KDM4C LDLR LIPC LIPG LPL MARCHF3 MICB MLXIPL MTCH2 MTNR1B MYO1E MYRF NECTIN2 PAH PBX4 PCDH15 PCIF1 PCSK9 PF4 PHLPP2 PKD1L2 PKD2L1 PLTP PMFBP1 PPM1K PRKCSH PROK2 PSRC1 PTPMT1 REV3L TMEM258 TOMM40 TRIB1 USP1 UTP3 YKT6 ZFHX3

Column: 41467_2019_12703_MOESM3_ESM.xlsx-Data_S2-Unnamed_6
Caption: performed GWAS of the 158 serum metabolites. These measurements consisted of 98 lipoproteins components (4**2**)  Supplementary Data 2
Genes (114): ABCG2 ACOT11 ALDH1L1 AP1G1 APOA1 APOA5 APOB APOC1 APOE AQP9 ATMIN ATXN1L BCAM BCL3 BRD10 BTC BUD13 C16orf46 C5orf63 CCDC38 CD274 CD5 CELF1 CELSR2 CETP CHIC2 CHST4 CPS1 CPT1A DAGLA DHODH DHX38 DOCK7 EIF2B4 FADS1 FADS2 FADS3 FEN1 GALNT2 GC GCKR GCSH GLS2 GTF3C2 HNF1A HPR IL33 IST1 ITGAM KDM4C LDLR LIPC LIPG LPL MARCHF3 MARVELD3 MICB MINDY2 MIP MLANA MLXIPL MTCH2 MTNR1B MYO1E MYRF NECTIN2 NUP160 PAFAH1B2 PAH PBX4 PCDH15 PCIF1 PCSK9 PDCD1LG2 PF4 PHLPP2 PKD1L2 PKD1L3 PKD2L1 PLTP PMFBP1 PPM1G PPM1K PRKCSH PROK2 PSRC1 PTPMT1 RAB3IL1 RANBP6 RBMS2 REV3L RNF111 SIK3 SLC16A10 SLC4A1AP SPATA31H1 SPRYD4 SYT7 TAT TIMELESS TMEM258 TOMM40 TPD52L3 TRAF3IP2 TRIB1 UNC80 USP1 USP24 UTP3 YKT6 ZFHX3 ZNF19 ZNF821 ZPR1

Column: 41467_2019_12703_MOESM8_ESM.xlsx-Data_S7-Unnamed_3
Caption: We observed substantial evidence of polygenicity and pleiotropy. Using the aforementioned SNP-gene assignment, 14**7**  Supplementary Data 7
Genes (13): APOA5 APOC1 CELSR2 CETP DOCK7 FADS2 GALNT2 GCKR LDLR LIPC LPL PCSK9 TRIB1
